Gene lists read by software from the paper's tables and supplementary files (Rummagene). Names were converted to human gene symbols, whatever the organism studied; row order is not kept.

Genes (9): ALDOB, APOB, HFE, JAG1, LDLR, LIPA, LPL, RTEL1, TERT
Column: LIV-45-0.nxml-TABLE_2-Gene; LIV-45-0.nxml-TABLE_4-Gene_involved

Genes (22): ABCB11, ABCB4, APOB, APOE, ATP7B, ATP8B1, CP, DGUOK, GBE1, GCKR, HFE, LIPA, MAN2B1, NMBR, NR1H4, PCSK7, PNPLA3, RTEL1, SERPINA1, SMPD1, TF, TJP2
Column: LIV-45-0-s005.xlsx-Table_2-2-Gene

Genes (7): ABCB4, APOB, GBE1, NMBR, NR1H4, PCSK7, TF
Column: LIV-45-0-s003.xlsx-Foglio1-Gene

Paper: PMC11822878
